Paper: PMC12390678
Source: Rummagene, which extracts columns of genes from supplementary tables. Genes are given as human symbols even where the study used another organism, and not in the table's order.

Column: viruses-17-01139.nxml-Table_1-Protein_Interacting_with_BPLF1
Genes (7): EIF4G1, LARP1, PRKAG1, SMG1, TELO2, TSC2, USP9X
